Paper: PMC11615889
Gene lists read by software from the paper's tables and supplementary files (Rummagene). Names were converted to human gene symbols, whatever the organism studied; row order is not kept.

Column: main.nxml-Table_3-Gene_name
Genes (15): DGAT1, FLT1, SLC2A4, VEGFA, KDR, PPARG, PNPLA2, CEBPA, ACACA, FASN, CEBPB, LIPE, DGAT2, ZNF423, LPL
